Gene lists read by software from the paper's tables and supplementary files (Rummagene). Names were converted to human gene symbols, whatever the organism studied; row order is not kept.

Genes (23): ARX, ATP1A2, CACNA1A, CACNB4, CHRNA4, CHRNA7, CHRNB2, CLCN2, EFHC1, GABRA1, GABRD, GABRG2, KCNMA1, KCNQ2, KCNQ3, LGI1, PCDH19, SCN1A, SCN1B, SCN2A, SLC2A1, STXBP1, TBC1D24
Column: v1.xml-Table_1-GENE

Paper: PMC4074083
